Paper: PMC6137979 (part 2 of 2)
Gene lists read by software from the paper's tables and supplementary files (Rummagene). Names were converted to human gene symbols, whatever the organism studied; row order is not kept.

Column: bty301_supplementary_data2.txt--hgnc_symbol
Caption: locus x and a gene. Lists of genes identified as tissue-related are provided in **Supplementary Data**  Click here for additional data file
Genes (1701): UBE2D1, LUM, CACNA2D1, PKD2L1, MYH9, ENPP1, TCF7L2, PDE4DIP, CYBA, GBE1, TRIB1, HLA-DPB1, MGP, JAG1, CHRNA5, ADAMTS9, CENPW, ALOX12, NFATC3, EEF1A1, TBX20, VWF, NUCB2, BMPR2, PPP2R1A, POLR2A, UGT1A8, TGFBR2, TGFB1, KCNK17, TRPC6, ITGB1, DOCK7, VCL, SLC4A1, SLC11A1, PLA2G1B, DYSF, PTEN, ITGA5, LAMP2, UGT1A7, STK39, DLG4, FTH1, KCNK3, LRP6, GUCY1A1, KCND3, PSRC1, TJP1, SLC26A8, EMD, FABP2, TRPC5, PLA2G4C, TF, PLCD1, STAT6, PTPRD, APLN, VCAN, HLA-DQA1, FOXO3, KAT6B, AGTR2, DKK1, ATP5F1A, ID2, HAND2, HMOX1, CHD7, KCNJ1, DDAH2, SCNN1G, ELAVL1, PPARA, SUPT3H, KHK, CD14, GSTM4, G6PC3, ADAMTS7, COL18A1, NCOA2, NCAM1, CCL20, COX7B, CD46, CHI3L1, CACNB2, CRIPTO, ARRB1, NAMPT, MAP2K2, SLC9A1, PRKAG1, INS, PNPLA8, TEK, EHMT1, ACVR1, HBEGF, PPIA, FHL2, CHRM3, CMYA5, ATP1B1, PDIA2, FADS2, SLC30A8, PROZ, RO60, PFKFB2, EP300, EGLN1, OXTR, RIPK1, SOCS3, CD44, ANGPTL4, CD163, CD40, GATA3, SMYD1, CITED2, CCN2, GAB1, UCP3, ACADL, IL2RA, IL4, FCGR3A, PTH, EHD4, KCNJ2, UCP1, CDK1, HEY1, TANK, RARA, ORAI1, CXCR1, LMCD1, PPP1R3B, ERAP1, S100A9, ADRB2, LCN2, CFLAR, MFN2, HSPG2, EHD1, KCNQ5, SRF, LRP5, TLR8, IL2, CMA1, HRAS, MAPK1, MYLIP, ADA, SFTPD, FADS3, NFAT5, MSRA, TIMP1, NEGR1, DLG1, PEMT, SOD2, CNR2, SOX6, MASP2, NCK1, TNNI1, LOX, SQSTM1, PROX1, DAG1, IL18, ECE1, ENAH, WNT3A, AGL, IL7, MASP1, CYP1A2, SLC3A2, TNFRSF11B, FGD1, NKX2-6, NFKBIL1, SCD, CTSK, GPC3, TNFRSF1B, VTN, BHMT, PRL, ADD1, GP1BA, ACTN4, PTPN1, WNK1, CCL7, SLC16A1, CP, BDKRB2, FOXP3, ITLN1, PLN, AMPD1, MYOCD, NECTIN2, LPA, PIM1, GYS1, LAMA4, PRNP, LEPR, ROR1, VIM, LBH, CEP85L, PRKG1, LPL, ARVCF, ATXN2, OLFM4, UBE2I, AGER, HLA-DQB1, FBN2, PKN2, TEAD1, CST3, FHIT, CXCL12, SLC2A4, ALOX5AP, OGG1, ALOX5, FN1, CALCA, DPP4, KCNQ1, ADRA2B, TFR2, ABCG5, IL38, ARFGEF2, ERG, IMMT, DACH1, ROCK1, IKZF1, NOX1, ITGA1, APOC1, ADAM9, PON1, MMP1, FTL, AGTRAP, ACP1, CD55, IL1RN, PCK1, LPAR1, ABCC1, PPP3CA, GPC6, RFC1, HDAC1, GPX1, ZIC3, PTHLH, IL15, HDAC5, SLC8A1, MYOZ2, MYOT, ZNF652, HTR4, RAD51B, DSP, PRKD2, TRAP1, VEGFC, CSF2, GIPR, GJC1, TRPV1, PTCH1, MYL4, UBE2D3, ITPR2, KRAS, DNAH5, MDK, FGF5, FGFRL1, MECOM, TRIM55, ATP2B2, GNAI2, RBFOX1, APOE, BHMT2, NRG1, MYPN, ABL1, IL1R2, TMEM18, NEXN, VIPR2, CLCNKA, MLXIPL, EFNB2, STAT5B, GJA5, SLC2A1, SALL1, MTHFD1, CAPN3, ABCB11, IL1RAP, TRIM21, PCSK9, CBL, TTR, MDH1, IGFBP1, CSNK2A2, HIF1A, PTPN2, FLNC, FHOD3, ANXA2, IL33, NPHS2, MMP8, FNDC5, BMPR1A, CFP, STUB1, HLA-A, P2RX7, ITGAM, AHR, GDF15, ATP5F1B, COL6A3, MYLK, SERPINA4, CCR4, CSK, PDE1A, SCO2, KLF15, ANGPT1, RELA, FCGR3B, AVPR2, UGT1A3, ATP6AP2, ADRB3, PDIA3, RGS2, AFF1, DMD, NCOA1, CXADR, TNS1, CALM1, ALPL, HLA-C, RGS5, PTGER3, COL4A2, TCF21, HAND1, EGR1, ART3, ITGA2B, CRH, HSPB1, MAP3K5, ADAM12, CAPN5, ASAH1, P2RY2, HJV, PIK3CG, NR3C2, PLEC, KCNIP1, ANPEP, CFTR, FABP5, WWOX, MRAS, TNNI2, MYOM1, HCN4, SYNE1, ALB, FTO, ATP2B4, TLR7, NFE2L2, PRKCQ, FABP4, TRPM3, XIRP1, CYP2C8, NAT2, TLR3, TAL1, LIPG, PDK4, C4B, YBX1, AKT2, ITGA7, ACTA1, SP1, MEF2D, ID3, LAMA2, SORT1, LCT, UTS2, P2RX1, HMGB1, CDKAL1, SMAD2, AVPR1A, PTK2, EDNRB, LDHA, PTGES, PPP2CA, CLU, DGAT2, P2RY1, SREBF1, VEGFA, ADAM17, REN, KCNQ3, TPCN1, CLOCK, HFE, IDE, ARG1, MTOR, THBD, LSP1, GRK2, SLC20A1, FABP1, POU5F1, PDGFB, KCNJ3, IL27, PNPLA2, BIN1, NDUFS2, PRKAG2, CNTN4, SLC4A7, CDC42, MYH6, DRD2, MED13L, SREBF2, GRK5, FNDC4, IL2RG, SLC29A1, RYR3, EPHA1, MYL3, MYOF, CXCL10, GNPDA2, HBS1L, OSM, ATP2A2, RORA, LMNA, CUBN, MTNR1B, MMP9, ADRB1, CILP2, CSMD1, RETN, PRKCD, ATP2B1, TNFSF4, KAT2B, LDLRAP1, UBE2L3, IRF1, SERPINA6, RDX, NTRK2, ABCB4, TWIST1, EDN3, CAMK2G, JMJD1C, TRIM63, HCRTR2, IL1A, RBM20, ALDOA, AXIN1, INPP5D, KCNK2, SOS1, YWHAG, RNF207, PLA2G2A, MME, SLC23A1, TLR4, HNF1A, CHRM2, GRK4, TIMP4, MAP2K5, PDE3A, SIRPA, SCARB2, SCN10A, MB, IFIH1, POPDC1, COBLL1, HDAC4, FBN1, TBXA2R, PGF, LRP2, CSRP3, G6PC2, ANO1, RRAD, POMC, ENG, SCN1B, FGB, SRCAP, SEC16B, S1PR1, CORIN, TPM2, UMOD, AKR1B1, TNNT1, ZEB2, OBSCN, TNFSF15, IL12A, DNM1L, SPARC, NPPA, PPARGC1B, CTF1, BAX, ACTB, MCL1, CBS, ACACB, IDH3A, PROM1, TNFSF12, PARP1, SH2B1, TLR2, LTBP2, CFD, SOD1, PDE1B, NFATC1, PRKAA2, PROC, INSR, SLC6A8, TTN, TFAP2A, FURIN, PRKAR1A, CYSLTR2, ADIPOR1, MAP1LC3A, RCAN1, GCG, SH2B3, UCN, GRB2, DHCR7, CCL2, TNXB, SGCD, PER3, CYCS, ORMDL3, ARRB2, KCNJ4, KCNN3, S100A6, PLAT, GCK, HDAC3, GAA, CLIC1, HSPB7, NT5E, BDH1, STIM1, DRD4, GHRL, CCL5, BCAT1, KLF2, PRKCA, GSTO1, SLC12A3, IRX4, UGT1A10, PPP1CC, RUNX1, PMVK, F9, OLR1, STC1, ZFAT, KCNH1, TMEM258, MADD, LEP, CDKN1A, NR5A2, ITGA4, GPT, KCNIP2, ILK, SLC39A8, MAPK8, SOST, ARL15, WFS1, DNASE1L1, REST, CACNA1H, PDCD6IP, PPP2R5C, FOXH1, BMPR1B, SLN, PIK3R1, MAP3K1, TNFRSF9, CKMT2, CAV2, PLA2G6, COL15A1, PTGS1, MAOA, CASP8, PON3, NOX5, AKAP9, LRPAP1, F2, SELP, IL12B, SERPINF2, PHACTR1, TFRC, NFKBIZ, PLAUR, MPO, SLC9A3, CAV1, AIF1, MC4R, EGF, CYP3A4, STAT4, SEMA6D, PRKCB, EPHX1, VLDLR, THBS2, NEDD8, BDNF, TOMM40, SERPINA1, MAPK11, GOT2, UGT1A1, CKM, TCN2, SIRT3, SALL4, KCNMB1, F5, NPC1L1, PROS1, EYA4, PTPN22, RACK1, MKKS, CUL3, RAB5A, DTNA, LIPC, FXN, AMBP, ANXA5, GSTCD, PLXNA4, BUD13, FBLN1, IFNG, PPP3R1, EPHX2, APOC3, GRB14, LTC4S, PLCG1, NGF, IL6ST, AKT3, XRCC6, KITLG, SGK3, INSIG2, F11R, FOXA2, HHEX, UTS2R, SYNE2, HAMP, NPR1, KCNH2, MMP13, TXNRD1, PGD, BGN, WRN, MYH10, LYPLAL1, KCNAB1, EVC, HSPA1A, LRP1B, MTR, F12, CHGA, RXRA, IL33R, IRS1, TNFRSF11A, PCSK1, DYNLL1, CD81, LTB, TLR9, TPM1, TRDN, A2M, SHOX2, VHL, NOS2, FGF2, GATA2, PLAGL1, EHD3, GPIHBP1, PRKAB1, HAVCR1, WT1, PTK2B, CTSD, RNASE3, ITGB1BP2, CYP3A5, HSPB6, BNIP3, CD36, DES, PRKCE, NRF1, CACNA1D, IKBKB, LCAT, HLA-DRA, KIT, TYMS, SOX2, RHOJ, TIE1, POSTN, DYRK1A, ABCC9, CCL11, TNNT2, SDHA, ADAM19, CALM2, FDFT1, FLI1, MYOZ1, FGF16, MMP12, GSDMB, DCN, ROCK2, PAPPA, PDE5A, MBL2, PDE4A, TGFB2, PKD1, COX7A1, TFAP2B, KAT5, PLEKHA7, NQO1, ZBTB16, RAMP3, MYL6, TPMT, BCAR1, INPPL1, TP53, HSPB8, TAGLN, IL2RB, S100A1, SMAD6, BIRC5, FAF1, CRYM, SELE, IFNGR2, DMPK, FHL3, NOD2, PKD2, MTCH2, MICA, FOXP2, CX3CL1, TMEM43, ICA1, CLCN6, PSEN2, CIB1, NOS1, JUN, NIPBL, SNTA1, ADCY3, TCAP, JAK1, ISL1, MYH7B, HCAR2, JUP, VDR, IL1B, ADAM15, MYBPC2, CASP9, FASN, FOXO1, TIMP2, IL6, SAA1, DLD, ANXA4, TREM1, TNFSF11, ANK1, NODAL, ERBB3, MYL7, NF1, GOSR2, ACTN3, KCNJ5, IRAK1, KCNK1, GLA, PDE2A, NPR2, FLNA, FUT2, KCNJ11, SMAD4, ACACA, GDF1, CD40LG, PRDM16, GCLM, CRHR1, GNAI1, MVK, FAS, KCNA3, MYH15, SHC1, FGA, HMGA1, CKMT1A, PLCB1, KLKB1, ITGA6, GATA5, SLC4A3, RENBP, ABCG2, AKAP13, CXCR3, SCNN1A, SLC19A1, ACTN2, JAK2, ALCAM, HTR2C, NEB, PLCE1, CHRNA3, C4A, XRCC1, MMP3, NEDD4, IRS2, HHIP, KCNN2, HDAC7, TRPM7, GCH1, CYP1B1, S100A4, ITPR3, MID1, MTHFR, CEBPA, PRKD1, NRAS, KCND2, DECR1, TSC2, PLA2G7, SIRT1, SLC25A3, EXT2, ANXA1, CRP, PTGER4, HEG1, HSD11B1, FABP7, FAAH, CDH1, NOS1AP, FGF21, GCKR, NR1H2, HSPA4, MEF2C, HCN2, FBLN5, GAPDH, FOXC2, OPRM1, EPO, IGF1, CPT1A, ABCB1, KCNJ6, SLC2A9, S100B, TAC1, SLC22A3, ADORA2B, CS, PIK3CA, PPARGC1A, HSP90AA1, SLC6A2, TFPI, CNTNAP2, CELSR2, NTM, ERCC2, AHNAK, CA9, FKBP1B, TBX1, PLD2, FOLH1, TXNIP, ACVRL1, KCNE3, GSR, MAPK7, CAPN10, SULT1A1, ABCC6, CYBB, ADRA1A, SRC, KCNJ12, APAF1, F2R, LPP, RHOA, LGALS3, BAZ1B, NPY, IL13, CDKN1B, NOL3, SOCS2, HSPA8, KCNE2, ALDH2, KCNK9, LTBP4, MRTFA, TGFB3, ATP1A2, IL6R, UGT1A4, TGM2, HTR2B, ZNF202, ITGAV, TLN1, TSLP, CSNK2A1, PTGIS, GPER1, LAMA5, EDNRA, PKP1, COL1A2, CCN4, MIF, F2RL2, MSR1, ERBB4, UGT1A5, UGT1A6, ABCA1, SLCO1B1, CRELD1, TSC1, NOTCH3, CYP2D6, HPR, CXCL16, CLIC2, CYP4F2, GSTP1, ITPR1, ARF6, CALR, HMGCS2, NOS3, SCNN1B, TBX18, COX8A, ATF3, TMEM38A, MAPK9, LAMA1, IGF2R, IL10, HLA-G, VAMP8, IL17A, FGF23, TFAM, ADORA1, YWHAE, MED1, TRAF6, ADRA1B, ITGB2, HMGCR, RBP4, CEBPB, ID1, TNFRSF8, NLRP3, APOD, ABCC8, PXN, MEF2A, REL, KDR, GJD3, SGK1, VCAM1, MEFV, SLC16A3, AKAP10, TSHR, PSAP, SCGB1A1, G6PD, ROS1, NFATC4, NR3C1, GH1, ESR1, NID1, RAP1A, PLG, MSTN, NME2, MAP3K3, ABCG1, CALCRL, ENPEP, FLNB, IL16, PDGFD, ADORA3, SPP1, IGF2, TNFRSF1A, RPS6KB1, PDE11A, RREB1, CSF1, SDHC, TNNI3K, PDGFRA, TNNC1, APOC2, MMP7, MYL2, SCO1, PTGIR, F3, OPA1, HDAC8, TNC, PLTP, ACAN, DSC2, PCCB, HDAC9, MUC16, MDH2, PLCB2, SFN, TBXAS1, MATN2, NR1I2, ESRRG, TNF, SAMM50, DNAH11, CTLA4, THRA, CSF3, SRI, AGXT2, FASLG, F11, PPARG, ZFPM2, HGF, COX6A1, CASQ2, CAT, IGF2BP2, LDB3, CSNK2B, BCOR, INSIG1, OXT, NFIA, NOD1, PEPD, EZR, CHUK, MDM2, EGFR, MICB, CYP19A1, SMG6, SERPINE1, ARFGEF1, DNM2, AOC3, NR1H3, CYP11B1, HP, CAMK2D, STAT3, DPP6, CYP11B2, RXFP1, FYN, FLT4, OPCML, MEIS1, ZFHX3, ACTA2, CKB, COL6A1, IGF1R, CX3CR1, SHH, MACO1, UBE2D2, CASP1, PLA2G5, ELANE, ALOX15, STAT5A, LGALS2, CTNNA3, MVP, PCNA, KCNA5, CASP3, RGS3, SCN5A, LGALS1, ENTPD1, CHIT1, FADS1, SCARB1, AIFM1, C3, PRKACA, ANGPTL2, DKK3, AVP, PKN1, RPL13A, EDN1, ATP6V1E1, THPO, CPT2, HNF4A, KCNMA1, BMP2, TICAM1, CTH, STAT1, CTNNB1, TPCN2, F8, CA4, APOH, ADH1B, PCSK5, CPN1, SBNO1, SELPLG, SLC22A5, TNFAIP3, RAMP1, RYR2, MFGE8, IGFBP3, ADRA2C, GNAS, BMP7, CLEC1B, IL1R1, CXCR2, LTA, CAPN2, TRPV4, GSTT1, FIGN, FUT3, CLTC, GSTM2, MYH7, ATM, ADAMTS13, KIF6, KLK1, IL4R, ADM, FGFR1, PDGFRB, AHSG, LNPEP, BCL2, GATA6, PPP1CB, SDHD, PITX2, RAC1, NFATC2, KCNE1, EGLN3, NOTCH1, ADAMTS1, FLT1, FGF1, PRKAR2B, FGG, CD28, SLC25A4, TNFSF10, UCP2, GATA4, SNCA, FHL1, MYH3, DIO2, SLC35F1, ANK2, MTRR, PRTN3, F7, TRPC3, PPARD, NPC1, MT2A, BCHE, RNLS, NNT, RLN1, APP, CXCR4, MECP2, FOXC1, ELN, BACE2, CPS1, MTPN, NFKB1, PPP3CB, ANGPTL3, XIAP, PCDH15, SORL1, MAP2K6, HDAC2, NPR3, LRP1, RGS4, RPS6KA1, MTTP, STK4, BRCA2, CA2, PROCR, CDH13, FBXO32, MAP2K1, SLC22A4, CCND1, AXL, AGT, NEDD4L, ACE, CPB2, SOCS1, NISCH, HMGA2, GATA1, IL23R, UGT1A9, CELF1, ABCG8, HBB, MMP14, TRIM23, CD34, ACTC1, ATF2, IL7R, SCN1A, THRB, CFH, GLP1R, EDN2, GJA1, TCF3, RAB11A, HRC, TERT, SERPINF1, RAPGEF3, GJA4, MYBPC1, APOA2, SPHK1, NOTCH2, CDH2, AKAP6, BSG, GBA1, SLC12A9, GHSR, CCR2, YY1, TBX5, JPH2, FOS, HLA-B, RAF1, GSK3B, CCR5, APOO, DDR1, SERPINC1, AR, SURF1, MTHFD1L, GNB3, MAPT, SLIT2, PDE7B, AQP1, RSPO3, CTSS, ITGA2, COMT, PTX3, TBL2, MAPK3, SMC3, F13A1, YWHAQ, PNMT, DPT, KNG1, APOA5, DNM3, APOB, PON2, PARK7, ACTN1, PDE4D, B2M, KCNA2, GSTM1, PTGS2, HOPX, SPTBN1, CRYAB, FKBP1A, PLAU, CD274, IL5RA, F2RL3, P2RX4, F2RL1, BCL11A, APOA1, PDZK1, CYP2E1, PTPRM, AK1, TIMP3, HTR2A, CFC1, CYP17A1, MYD88, CNR1, INHBA, LTA4H, APLNR, MYH8, GCHFR, CYP1A1, XBP1, ABO, VASP, ATP2A1, DBH, SOX9, CDKN2B, PTPN11, LDLR, CAMTA1, DSG2, AKT1, THBS1, CTSG, ATP1A3, TRAF2, CAPN1, IL5, ABCC4, TP63, ESRRA, CYP2C19, COL4A1, BMP10, P2RY12, BDKRB1, PDE4B, ARF3, ODAD1, CDKN2A, NRP1, GP6, NDRG4, GOT1, TNNI3, FMR1, ADRA2A, FCGR2A, SLC6A4, HSPD1, GZMB, BAG3, LAMC1, VEGFB, ATP5PF, MRTFB, CPT1B, KL, CDH5, KLF4, PALLD, C1QBP, NUCKS1, WNT11, DDT, SUMO1, CA3, PTAFR, TMEM38B, CASR, TSBP1, UBC, CRY2, FOXP1, PPP1CA, BMP4, CREB1, CNTLN, ERBB2, CACNA1C, CETP, PRKCZ, TGFBR3, APOA4, NPPB, LIPE, DDAH1, TUBB3, SLC2A2, DLC1, BMAL1, ADM2, THBS4, PINX1, GNA12, C5, FABP3, LTBP1, GPC5, SOD3, TH, ANGPT2, AGTR1, NPPC, JAK3, ANKRD1, ANG, PKP2, TYMP, CD4, CYP2C9, TGFBR1, CKMT1B, PTGDS, CALM3, TRPC1, ANKRD2, GSN, BRCA1, ADORA2A, CACNB1, SMARCA4, CCL3, ADCY5, CHRM1, TBX2, ITGA3, CAV3, NEBL, NOX4, MMP2, HBA1, GGT1, RYR1, ACE2, MET, NTN1, IL21, SELL, SLC12A1, SDC4, RLN2, GALNT2, NKX2-5, STK11, APOC4, ICAM1, TXN, APOL1, MAPK14, DGKB, CELF2, CYP7A1, SORBS2, COL3A1, ENO2, POLG, VKORC1, ADAM10, PAK1, BRAF, AQP2, GPR55, USF1, PRKAA1, ADH1C, ACADM, MYBPC3, ATP1A1, TRPM4, CYP2J2, F10, NID2, ESR2, RAB27A, ARF1, PYGM, SMAD7, CREM, HLA-DRB1, PRKAR2A, LRRK2, SMAD3, PRDX1, ALMS1, PDE3B, FXYD1, PPP1R12A, HEY2, JARID2, KMT2A, ZEB1, ITGB3, COL1A1, CD226, VPS13C, KCNJ8, ACADS, FGFR2, SLC4A4, PPP1R12B, FRMD4B, DDC, NT5C2, MMP10, EPAS1, SMAD1, LITAF, TBX3, GDF2, PDLIM1, GNAQ, TGFBI, YWHAZ, CREBBP, MST1, JAZF1, ADIPOQ, HEYL, ASPH, DUSP1
